Paper: PMC6607931
Source: Rummagene, which extracts columns of genes from supplementary tables. Genes are given as human symbols even where the study used another organism, and not in the table's order.

Column: Table_1.XLSX-S1_List_of_1021_genes-Supplementary_Table_S1_List_of_target_regions_of_the_pan-cancer_1021-gene_panel
Caption: testing of 1,021 cancer-related genes at Geneplus-Beijing Institute (Beijing, China) between 2017 and 2018 (**Supplementary Table S1**)  Click here for additional data file
Genes (118): BAP1 AK5 ACOT11 AKT3 ATAD2B AGMAT NOL4L ALK ARAF C19orf38 ANKRD28 ACE ADAMTS19 ATP2C1 C1orf35 ARFRP1 AXL BLOC1S1 APMAP AQP12A BRD2 ADAMTSL1 ANO2 APLP2 BRCA2 BRF1 AKR1C1 BCAS2 BRSK2 ADAM33 C9orf43 AURKB ATP8B2 ACSL1 ABCA10 ANK2 BRAF ATP10D ASXL2 AKT2 ABL2 ANKRD30B BMPR1B FIRRM ADAMTS16 ADAMTS12 ARFGAP1 SPOUT1 ATP10B ACP3 ATG9B APPL2 ALDH2 AR ADAM23 BCL2 CAMKK1 AP3B1 ATR BMAL1 ARPC4-TTLL3 AP1G2 CACNA1D AURKA BTRC ATP6V0A2 ABL1 BAX ACTL6B ASTN1 ARHGEF1 ASH2L BCR ANKRD30A CADM2 ATP12A ACSM5 BCAS1 BSG ACSS3 ALDH1A3 AMOT AKT1 BCL2L11 ANKRD13D ADD2 AGTPBP1 CACNA1A BTNL3 APAF1 ATM LSMEM1 BRCA1 TIGAR ARHGAP40 ACER2 ALX4 ATXN2 ARHGAP35 ADAMTS20 APC ANKRD36B BBS9 AHCTF1 CACNA1E ABCA8 ALG5 ARHGEF7 ADAMTS5 ABCC8 ANKRD27 ATXN7L2 ABCF2 ABCB7 CATIP BRWD3 AKR1B10 AP1B1

Column: Table_1.XLSX-S1_List_of_1021_genes-Unnamed_1
Caption: testing of 1,021 cancer-related genes at Geneplus-Beijing Institute (Beijing, China) between 2017 and 2018 (**Supplementary Table S1**)  Click here for additional data file
Genes (119): COL9A1 CASP8AP2 COL14A1 DHDDS CYP2A13 COL4A6 CSNK1E GOLM2 CLINT1 COPA CDK4 CPSF3 EMSY CHI3L1 BRD3 CARS2 CNTNAP5 CD5L CDK6 CDH18 CNTN4 COL16A1 BRD4 CECR2 C1QA CCT3 CPSF6 COL5A1 CD274 CNTN5 CNTNAP3B CAPRIN1 CCND3 COASY CD99 CCDC159 COL25A1 DLST CNOT3 CTCF COL6A6 CDK18 COL1A1 KASH5 COL6A5 CDH26 CATSPER2 CDS1 CNOT4 CLCN7 CD300LF CDK13 CEACAM20 COL19A1 CHD6 CLEC16A CARS1 COL5A2 DCST1 DGKK CRYBG3 DMD DKC1 CSN3 DDX24 CDK14 CCDC17 CSMD3 CYP3A4 BTK CSPP1 CBFB CTSF DDX3X CD1E CD9 CCNE1 CGN CDH24 CPA1 CCT6B CDK19 CCND1 CELA2B C1S CYP4A11 DHCR24 CDK8 CDK12 CHD3 DCLK2 CHD4 COPG1 CNGB3 CASP8 CRTAP CDKN1B CTIF CDKN1A CASQ2 COL4A5 CYTH4 COL5A3 CISD3 CNKSR2 CBL CDK11A CTNNA2 CRTAM CDH1 CDKN2A DEPDC4 CSMD1 DHX9 CCND2 DIAPH1 CBX4 DDB1 CNTN1

Column: Table_1.XLSX-S1_List_of_1021_genes-Unnamed_2
Caption: testing of 1,021 cancer-related genes at Geneplus-Beijing Institute (Beijing, China) between 2017 and 2018 (**Supplementary Table S1**)  Click here for additional data file
Genes (118): EXTL3 GIPR ERBB2 DNTTIP1 FANCC DPP10 EFNA5 DNMT3A FMNL3 EIF4H CTNNB1 ERBB4 FMN2 GAD2 EFCAB7 EXOC7 EYA4 EIF1AX FASTK ERG DNAJC9 CSF1R ERBB3 FAM135B GAB3 CHEK1 FNDC4 DZANK1 FOLH1 FRMD4A FAM177B EEF1A1 ECHDC1 DOCK11 DYSF ETV6 F8 COL26A1 FOXJ2 ESR1 GIGYF1 EPHA5 FNIP2 DDR1 FAM114A2 FSD2 FRG2B DNAH10 FAM13C CRKL DNAJC11 CYRIB EIF3I ELAVL3 FLOT2 ELL3 EPS8L3 GABRD FDCSP GALNT14 EFCAB5 FAM131B DRGX CYRIA DOCK3 GFRAL EPHA2 EPHA3 DNAH5 ENPP2 FLT3LG FRMPD2 EZH2 FRG1 GALNT13 ERCC1 ENTPD6 MICU3 EIF4ENIF1 FATE1 EXOC6 FRMPD4 DDR2 EDN1 EPHB1 FAH GKN2 FAN1 EXOC5 DPP4 AGO2 DUOX1 EFCAB6 DNAH9 CHEK2 EIF3E FSHR EIF2B5 ETNK2 DMXL1 FUBP1 FBN2 FUNDC1 DMXL2 DOT1L FLNC BRINP3 FAM3A GINS4 EGFR GLB1L3 FAM86B1 F9 EPB41L2 EXOC4 ESD EPB41L4B CDKN2B

Column: Table_1.XLSX-S1_List_of_1021_genes-Unnamed_3
Caption: testing of 1,021 cancer-related genes at Geneplus-Beijing Institute (Beijing, China) between 2017 and 2018 (**Supplementary Table S1**)  Click here for additional data file
Genes (120): KRT9 ADGRD2 LARP1 FLCN GNAS KIF1B HAP1 GOLGA4 HYDIN LILRB4 LCN10 KCNQ2 FLT3 TMEM94 INHBA IGSF9 KDM6A KIR3DL3 KRT2 FGFR2 KMT2C KIAA1191 GPS2 ITPKB HECW1 IL1RAPL1 ARHGAP45 KCNH6 LIPN HLA-DRB5 HDAC6 KIF26B FAT1 HID1 GMDS KCNAB2 FCGR2B KIFC1 MROH2B INPP5J FGFR1 HECW2 FLT1 IKBKE HSPA12B GATA3 ITPR1 KIF13A HAUS6 GUCY2C HSPD1 FLT4 LCT GNA11 ITGA9 L3MBTL1 ITM2A LARGE2 HNF4A KLHL14 IL11RA GPATCH2 KEAP1 KIFAP3 FBXW7 GRIA3 IBSP GPAT2 GLYR1 ADGRD1 HMCN1 FCGR3A HPS4 FOXL2 KLHL1 GAB2 ITGA8 ITFG2 GNPTAB FOXA1 GRIK2 HAUS5 KIF5B HPS3 CEMIP TMEM131L KLK1 IFT172 LCTL KIAA0319 CRACDL IL13RA2 KTN1 H3C2 IMPG1 FCGR2A GUCY1A1 ITLN2 DRC11 IL27RA HLA-DRB1 KDM4A LILRB3 HOMER2 ELP1 RUBCN LETM1 FGFR4 KRTAP5-5 LGALS13 KIR2DL3 ITIH1 HCN1 ADGRA3 GNAQ FGFR3 KMT2B HAAO ADGRG5 HECTD4

Column: Table_1.XLSX-S1_List_of_1021_genes-Unnamed_4
Caption: testing of 1,021 cancer-related genes at Geneplus-Beijing Institute (Beijing, China) between 2017 and 2018 (**Supplementary Table S1**)  Click here for additional data file
Genes (120): MYH4 NELL1 INPP4B NWD1 ADGRL3 MORC1 MBTPS2 IL7R NXF1 MED23 MAPK1 LRRC7 MYL6 JAK1 MUC5B MYOM1 MRPL24 NBPF1 NT5C3B KDR MAPKAPK3 LRRC2 NCKAP1 NAT10 MCOLN2 JAK2 MAP2K4 METTL5 MAPRE3 NEK5 MDGA2 LTBP1 METTL14 KRAS LRP1B NUTM1 HRAS NLRP4 NIPBL KIT MUS81 LMBR1L JAK3 LRRFIP2 MRPL1 MSI1 MDN1 MEFV NRXN2 LRBA MAPK3 MAP4K1 LPCAT4 MAP3K1 NACAD NLRC3 NOS1 MTR MYLK2 MYL5 HDAC1 NCF2 LUZP4 NARF NOS2 MYH9 MAGI1 MYBPC2 MCF2L2 LRP2 NRXN1 MIER2 MTM1 MLPH MGAM LRRC72 MYH2 NFE2L2 NCOR1 MYH15 NUP210 MAP2 MYH8 MAN2A1 IRS2 IDH2 MYCBP2 NAV3 LRP4 LRSAM1 LMAN1L KMT2C HDAC4 NUP205 IGF1R MAP2K1 MID1 LRRD1 NMI CARMIL3 LUC7L2 MAEL IDH1 NBPF10 NLGN3 MTTP NUDCD2 HGF MYB NOP2 NCOR2 MTA2 MRPS18B NTM MYO3A MICALL1 MAST1 MBIP MORN1 MAP2K2

Column: Table_1.XLSX-S1_List_of_1021_genes-Unnamed_5
Caption: testing of 1,021 cancer-related genes at Geneplus-Beijing Institute (Beijing, China) between 2017 and 2018 (**Supplementary Table S1**)  Click here for additional data file
Genes (118): NOTCH2 PHACTR3 POLR3B POLR2J PTPRM OBP2B POLDIP2 PKHD1 PDE2A PPP4R4 PGAP1 PLXNA1 POLR3GL PIWIL1 PPIL2 POLE PCLO POTEG MED12 PPP1R17 PIP5K1C PDRG1 PRUNE1 NF1 QRICH2 PARP4 PLOD3 OVCH1 PDILT PCSK5 PPA1 PLEC OR2T4 MSH6 PPDPF PLK2 MYC PDCD6 MS4A1 OSBPL10 PAGE1 MCL1 PI4KB PSG5 NOTCH1 PAEP PSMC4 PSIP1 MET MDM4 PLCZ1 PCNT PLAC8 PQBP1 PTPN13 OBP2A PACS2 POLRMT PCNX2 OCA2 NF2 RAB6A OR5L2 OR6F1 PPFIBP2 RAC2 PREB PSG2 PTGS2 MPL PTGES3L-AARSD1 PIP4K2C PDIA5 MSH2 PCK2 PRRX1 PKLR PTCD3 PYHIN1 OR4C6 PABPC4 PKD1L2 HACD3 MLH1 PTPRA RAB1B MITF PEX6 MTOR POM121L12 MSH3 P4HB PRSS1 PLCB4 RAB3GAP2 PTBP3 PRKN PTPRD OTOA PSMC6 PRKAG3 PRKDC PHYH PDE4DIP MDM2 PRKX MLH3 PREX2 MYD88 PPEF1 PRKCD PRKACA PCYT1A PSTPIP1 OTOGL PDE1C OR4A15 PHF20L1

Column: Table_1.XLSX-S1_List_of_1021_genes-Unnamed_6
Caption: testing of 1,021 cancer-related genes at Geneplus-Beijing Institute (Beijing, China) between 2017 and 2018 (**Supplementary Table S1**)  Click here for additional data file
Genes (117): SLC4A10 PDK1 SH3PXD2A SLC45A1 SGK1 RYR2 SCN9A SIM2 RREB1 RYR3 REG1B SNTG1 RFX3 RPL36A SLCO5A1 SAGE1 SLC17A6 RPS5 SF3B6 PIK3R2 ST18 SRRT PIK3CB SLC30A5 SLC4A4 SIDT2 RPL22 SCN3A SLC35B4 RUNX1 PDGFRB PTCH1 PMS1 RRP7A SMTN SAMD8 ST6GALNAC1 PIK3R1 PDGFRA RBM6 SPART SPAG16 SELP NTRK1 SAFB2 SLC43A1 OBI1 RPS6KA1 SLC38A5 NRAS SGPL1 SIK3 SH2D3A SF3B1 RCC1 SLC17A8 SLC35B2 RASEF SEMA6A SDK2 COP1 SPTA1 SPPL3 PRKAA1 SGIP1 RBMX SPINT1 PSMB5 SLC38A4 RELN RNF215 RPUSD4 SF1 SLC6A5 SHISA4 SCN7A RALBP1 SPATA13 NOTCH3 PMS2 SORCS3 RPTOR SEH1L PIK3CA SSH2 PALB2 SLC13A3 SLC8A1 RAPGEF2 SIM1 SLC25A1 SPRED1 SETD2 SPPL2A PSMB1 SLC26A3 NTRK3 SSBP3 SETD1B SLC2A2 RERE SI NOTCH4 SERPINA7 SLC5A1 SGCZ PTCH2 SF3B3 SLC25A30 RUNDC3A RARB REC8 SH3BGR SCN10A SEC24B SAG SEC14L4

Column: Table_1.XLSX-S1_List_of_1021_genes-Unnamed_7
Caption: testing of 1,021 cancer-related genes at Geneplus-Beijing Institute (Beijing, China) between 2017 and 2018 (**Supplementary Table S1**)  Click here for additional data file
Genes (119): TPCN1 TMEM132D TTN TMTC4 STK11IP RET SMARCA4 TERT TBC1D3 TESC UMOD TARBP1 RNF43 RAF1 TBC1D5 THOC1 TIMM44 STAT6 TNS3 TIMD4 TRUB1 STK31 TMX3 TYRP1 TRIM33 TBC1D1 TUBGCP5 TRIML1 UBE4B TBL1X TMC2 STAT3 TTF2 RARA STAT1 SULT1A4 TPMT TMEM87A SYCP2L TRIO TBX15 TEK PTPN11 SMARCB1 ROCK1 TSGA10 STAT4 TUBA3C TRIP11 RHOA TNN TYK2 SUPT6H TMEM247 TBX22 THSD7A TFDP1 U2AF2 TGM5 ROS1 TPTE TAF6 STX3 UCHL3 TBC1D21 TMED8 TBP SYNJ2 PTEN TNR TCF4 SLC38A12 TCF20 SUPT5H TSPAN12 TGDS TEX35 TNFAIP6 TPH2 ULK3 RICTOR TRIM51 UBE2Q1 TNNT1 U2AF1 TGM2 TNFSF4 TCP11 UCK2 TRPC5 THBS2 UGT8 UBASH3A THEM5 TJP3 TMEM120B STAG2 TSR2 TP53BP1 TIMP3 STK11 TBX3 RB1 TMEM80 RHEB RPS6KB1 TUBGCP4 SRC TSKS SMO THSD7B TRIM58 TRMT112 TLL1 TAF1B SYNE1 TLE1 SYNE2 TMEM145

Column: Table_1.XLSX-S1_List_of_1021_genes-Unnamed_8
Caption: testing of 1,021 cancer-related genes at Geneplus-Beijing Institute (Beijing, China) between 2017 and 2018 (**Supplementary Table S1**)  Click here for additional data file
Genes (61): WDR72 USP12 UNC5D ZC3H7B USP48 WLS TSLIG1 ZNF711 ZNF705B VILL VSIG4 VAV1 XPO1 ZNF614 ZNF687 SYK WSCD2 VPS33B WAS WDR62 WWP2 VHL ZSWIM8 USP34 WDTC1 VEZF1 ZNF512B XPO4 TSC2 ZFC3H1 USP39 ZNF143 USP45 ZNF541 ZNF414 TSC1 WDR44 ZC3H13 XRCC1 CFAP251 XPO5 ZNF385A TOP1 WASL ZNF804B VEGFA ZDHHC11 CFAP44 UNC13D ZMYM4 ZAP70 XBP1 UNC13A ZNF705G ZFR VPS13A ZNF563 TP53 TMPRSS2 VIT ZNF350

Column: Table_1.XLSX-S2_Somatic_mutations-Unnamed_2
Caption: testing of 1,021 cancer-related genes at Geneplus-Beijing Institute (Beijing, China) between 2017 and 2018 (**Supplementary Table S1**)  Click here for additional data file
Genes (27): KMT2C MAP2K2 EGFR MTOR POLE HRAS IGF1R ABCB1 XRCC3 CBL FGFR4 CREBBP TCF7L2 PTCH1 DICER1 SLC34A2 TP53 DDR2 CUL3 GNAS LRP1B NTM DNMT3A MET ARID2 ALK RB1
